Paper: PMC13696369
Source: Rummagene, which extracts columns of genes from supplementary tables. Genes are given as human symbols even where the study used another organism, and not in the table's order.

Column: mmc1.pdf-0-Gene
Genes (24): FGB F13B LMAN1 GP1BA F9 F10 GGCX FGA GP9 F7 ITGA2B F12 FGG F8 F13A1 GP6 VKORC1 F2 F5 F11 VWF ITGB3 MYH9 GP1BB

Column: mmc1.pdf-1-MCFD2
Genes (9): PROC PROS1 SERPINF2 PLAT SERPINC1 PLG MTHFR ADAMTS1 SERPINE1
